Paper: PMC11043040
Gene lists read by software from the paper's tables and supplementary files (Rummagene). Names were converted to human gene symbols, whatever the organism studied; row order is not kept.

Column: 13148_2024_Article_1672.nxml-Table_1-Nearest_transcript
Genes (64): ACYP2 ADCY1 ADM2 ASB13 BABAM2 CACNA2D2 CARMIL2 CASZ1 CDC20B CERKL CFAP97D2 COL5A1 COX6A2 DESI2 EEF1A2 EFNB2 ENPP6 FAM120B FBRSL1 FCGR2A FKBP6 GJA3 GNAS GPR45 HTR5A IFT81 IGSF3 KDR LRRC2 MAD1L1 MMP21 MRPL23 NFATC1 NFIC NHERF2 NLRP1 NUTF2P4 PALM2AKAP2 PCCA PKP3 PPFIA4 PRKG2 PRR35 RBFOX3 RGPD8 RIMBP2 RNF212 RPH3AL RRP7A SPATA3 SPATA31C1 SRPK3 SSC5D ST6GALNAC6 SVOPL TGFBI TLX3 TMEM255B TUBB4A UNC5B ZCCHC14 ZNF429 ZNF469 ZNF536
